Paper: PMC5541267
Source: Rummagene, which extracts columns of genes from supplementary tables. Genes are given as human symbols even where the study used another organism, and not in the table's order.

Column: onc2016498x1.docx-0-Protein_name
Caption: Click here for additional data file
Genes (96): HSPB1, P4HA1, CNDP2, UFL1, COPS5, SGTA, FNBP1, IDE, PDIA3, ANXA1, SF3B2, G6PD, UMPS, CLIC4, DCD, IDI1, PCBP2, ABCD2, CALR, TPM2, TPM4, NXN, HSPA8, PPP1CA, PEA15, HSD17B10, SPTAN1, RCN2, NQO2, HYOU1, STMN1, DENR, CNN3, NUP37, NACA, LMNA, PSME1, SET, ACTB, SPAG1, CBX1, ACTN4, CDK6, P4HB, EIF3I, COTL1, RCN1, BANF1, EEF1D, MYL6, SPC24, S100A6, GSTP1, MCM7, PSME2, MRI1, VDAC1, PSMG4, CCN6, NPM1, TPM1, EIF3H, FKBP9, HNRNPK, UBA1, GSTM4, VPS35, GRSF1, GSTM2, RBBP7, RAN, PLOD2, MMAB, FKBP4, GNAI1, SCN2A, ENAH, COPZ1, DDAH1, UBA5, NASP, TPD52L2, XTBD1, EHD1, GIPC1, EEF1G, MCM6, CSDE1, FLNA, STRAP, RAB2A, TPT1, C6orf58, MCM4, PDIA4, HSPA5

Column: onc2016498x1.docx-0-Gene_name
Caption: Click here for additional data file
Genes (174): ENAH, MRI1, NASP, PCBP2, IDE, AKR1A1, CBX1, TPT1, CNDP2, VDAC1, TUBB4B, ALDH7A1, PEA15, HBA1, CALR, H4C3, METAP2, RCN2, SF3B5, TXNDC12, COPZ1, NQO2, HSPA8, DDAH1, TUBA1B, DENR, RBBP7, RNPEP, ACAT2, TUBA1A, TAGLN2, P4HB, EIF4A1, S100A11, G6PD, YWHAG, CRABP1, MYL12A, GSTP1, GIPC1, SH3BGRL, MYL6, NPM1, CSDE1, EHD1, GRSF1, FKBP4, NACA, SET, NANS, HSP90B1, TPM1, TXNDC5, DNAJC9, FABP3, ANXA1, SPC24, HNRNPH3, TPM4, EIF3I, AARS1, TXNDC17, PSME2, S100A13, S100A4, ACTB, LMNA, CAPNS1, COX6B1, HSPH1, PSMG4, CNN3, CAPRIN1, COX7A2, SEPTIN11, ME1, FKBP9, S100A6, MCM7, TCP1, MCM4, HSD17B10, SMARCC1, BANF1, PLOD2, TALDO1, HSPA1A, PFN2, EEF1G, VIM, MCM6, IDH1, HSPA5, PSME1, RCN1, ACTN4, GNAI1, STMN1, COPS5, TARS1, NDUFS3, EIF3H, UFL1, HNRNPH1, COTL1, HYOU1, PDIA4, RDX, MVD, CDK6, EEF1D, PGLS, CARHSP1, UMPS, MMAB, GSN, KPNA2, P4HA1, PPP2R1B, MAGOH, PDCD6IP, IK, DPYSL2, VPS35, SPTAN1, ATP6V0D1, QPRT, PPP1CA, VCL, HNRNPK, TPD52L2, GLO1, HMGCS1, CFL1, GSTM4, NUP37, DCD, TRMT112, MSN, FLNA, HSP90AB1, STRAP, NXN, COL6A1, ACP1, UBA5, CTSD, PDIA3, XTBD1, CLIC4, GSPT1, RAB2A, MYL11, HSPB1, HSPA4, PLS3, FNBP1, ENO1, SGTA, CTCFL, GTF3C5, SF3B2, UBA1, YWHAB, GSTM2, AKR1B1, TPM2, CES1, H2AC4, IDI1, MARCKS, RAN, LGALS1, TPI1

Column: onc2016498x4.xls-feuille_1-Antibodies_and_reagents
Caption: Click here for additional data file
Genes (13): NCAM1, FLI1, CFL1, PKP1, ITGB1, ITGA1, PFN2, VCL, CDH2, GAPDH, LOX, ITGA4, ICAM1
